Paper: PMC9609360
Gene lists read by software from the paper's tables and supplementary files (Rummagene). Names were converted to human gene symbols, whatever the organism studied; row order is not kept.

Column: medicina-58-01327.nxml--Genes
Caption: were involved. These genes’ coefficients obtained from univariate and LASSO analysis are shown in **Table 2**  Radiosensitivity index (41-gene signature) for predicting radiosensitivityCAPNS1PFN2PYGBSCRN1CCND1HTRA1ITGB5RALBTWF1ANXA2PKMACTN1ANXA5PTMSCD63RAB13CBR1SQSTM1HCLS1PTPRCAPPTPRCCORO1AARHGDIBLAPTM5WASCXCR4LRMPDAG1PIRMYBEMP2ARJUNSTAT1PRKCBRELAABL1SUMO1PAK2HDAC1IRF1
Genes (41): RAB13, WAS, PYGB, HTRA1, PRKCB, DAG1, CAPNS1, JUN, PTMS, ARHGDIB, SQSTM1, PTPRC, PIR, ITGB5, IRF1, IRAG2, ACTN1, RELA, SCRN1, ANXA2, EMP2, HCLS1, AR, STAT1, CCND1, CD63, HDAC1, CBR1, PAK2, TWF1, ABL1, LAPTM5, PFN2, RALB, MYB, PTPRCAP, PKM, ANXA5, CXCR4, CORO1A, SUMO1
